Source: Rummagene, which extracts columns of genes from supplementary tables. Genes are given as human symbols even where the study used another organism, and not in the table's order.

Genes (76): SLC25A16, FGD6, FBN2, RRH, DNAH10, USE1, GPSM2, SMYD5, PHOX2A, RBBP8, DNAH8, SECISBP2, PCCA, EPB41L4A, SLC34A3, ADRA2B, TMOD2, STC2, PRUNE2, GALNT10, NF1, PTGR1, SBNO1, IFI44L, SLC9A6, CFAP119, TRPM6, MAP4, CDKN2B, SPNS1, LMTK2, CIDEA, PTK2B, INTS5, TIMM44, HS1BP3, ACTN3, AURKB, GOLGA3, DHRS7C, CPLANE2, NEK1, GPR35, SUPT20H, VCL, CAND2, MYOM1, C10orf53, SCYL1, TUBGCP5, MYOF, ABHD5, CARMIL3, FOXK2, STRN3, SPATA13, SUSD5, NOLC1, ZNF229, ARHGAP22, DNAH11, MNS1, KLHL1, ABCC1, VSIG10L, FNDC1, NDUFAF2, GXYLT2, EIF2AK2, CSMD2, ADAMTS8, KCNA3, CCDC24, TRAK2, SHC3, PLTP
Column: pone.0213387.s003.xlsx-run1_without_covariable-total_control
Caption: Unfiltered pVAAST results.(XLSX)  Click here for additional data file

Genes (49): GOLGA3, NOLC1, GPR35, CDKN2B, SPATA13, USE1, SUPT20H, NF1, CCDC24, SLC9A6, ADRA2B, PTGR1, ABHD5, EPB41L4A, EIF2AK2, CPLANE2, TRAK2, FOXK2, AURKB, ZNF229, SUSD5, MNS1, MYOF, SBNO1, TUBGCP5, PHOX2A, SLC25A16, SECISBP2, TIMM44, ABCC1, GALNT10, KCNA3, PTK2B, CAND2, C10orf53, RRH, DHRS7C, NEK1, SCYL1, CIDEA, STC2, TMOD2, VCL, KLHL1, STRN3, INTS5, PCCA, SMYD5, CFAP119
Column: pone.0213387.s003.xlsx-run2_with_covariable-total_control
Caption: Unfiltered pVAAST results.(XLSX)  Click here for additional data file

Genes (43): CFAP119, TRAK2, SBNO1, CCDC24, TIMM44, PTK2B, MNS1, ABHD5, PHOX2A, AURKB, KCNA3, SUPT20H, GALNT10, ADRA2B, INTS5, CIDEA, CPLANE2, USE1, FOXK2, PTGR1, EIF2AK2, PCCA, EPB41L4A, SPATA13, DHRS7C, SUSD5, SMYD5, C10orf53, GOLGA3, STC2, SLC25A16, GPR35, NEK1, ABCC1, VCL, STRN3, SLC9A6, KLHL1, SECISBP2, CDKN2B, TUBGCP5, NOLC1, TMOD2
Column: pone.0213387.s003.xlsx-run3_VC_only-total_control; pone.0213387.s003.xlsx-run4_without_VC-total_control
Caption: Unfiltered pVAAST results.(XLSX)  Click here for additional data file

Paper: PMC6405192
